Paper: PMC12275116
Source: Rummagene, which extracts columns of genes from supplementary tables. Genes are given as human symbols even where the study used another organism, and not in the table's order.

Column: main.nxml-Table_1-Target
Genes (21): RXRG, SLC8A1, GAPDH, CASR, ATP2B4, ATP2B2, TJP2, TRPC1, TRPV2, PTH1R, RXRA, TJP3, VDR, ATP2B1, XPR1, CYP24A1, CYP2R1, TRPM7, CALB1, POU1F1, CALCR
